Gene lists read by software from the paper's tables and supplementary files (Rummagene). Names were converted to human gene symbols, whatever the organism studied; row order is not kept.

Genes (10): ACTB, AMOTL1, C1QTNF5, CCND1, CGN, CGNL1, CLDN5, JAM2, OCLN, PLXDC1
Column: v1.xml-Table_2D-Gene_Symbol

Paper: PMC12288048
